Source: Rummagene, which extracts columns of genes from supplementary tables. Genes are given as human symbols even where the study used another organism, and not in the table's order.

Genes (5): EGFR, JAK2, KRAS, PIK3CA, PIK3R1
Column: mmc1.pdf-3-Unnamed_1; mmc2.pdf-23-Unnamed_1

Paper: PMC12147912
